Source: Rummagene, which extracts columns of genes from supplementary tables. Genes are given as human symbols even where the study used another organism, and not in the table's order.

Genes (669): PRAME, MBD3L3, LEMD1, IL4I1, IQCF5, CPA5, CRYBA4, NT5C1B-RDH14, CST9, GAST, IQCF6, IZUMO3, DRC11L, EFCAB9, TMEM225B, LYLDT1, SLFNL1, ASB17, DND1, NUTM1, ENDOV, ADIG, BPY2B, TMEM217, ZSWIM2, TEX15, BPY2, CSH1, DEFB104B, TSPY4, NLRP4, SSX1, PGBDF, DEFB114, CSN3, CLPSL1, PRR23E, FAM24A, C10orf53, DPPA2, BTG4, CNTD1, DEFB118, RNF103-CHMP3, PCDHA8, GTSF1, CYLC2, DEFB134, C19orf67, CYLC1, TSPY2, PIH1D2, TMEM202, CSH2, TGM7, SYCE2, FAM236A, CT47A1, SIGLECL1, C7orf33, SPATA22, LRRC72, C8orf74, PRAMEF12, BPIFA3, CLRN1, SLCO6A1, ALLC, FAM9C, CT45A8, TERB2, TRIM48, CHCT1, IRGC, PRR20C, PRSS41, FANCA, SPATA12, ERICH6, TERB1, OPN5, ZC2HC1B, NKX1-1, WDR64, TEX14, MROH8, SPDYE4, PRSS54, SSX2B, MAGEA2B, MAGEA1, SPANXN1, PSG11, TP53TG3B, MAGEA9, GOT1L1, SLC26A8, RHOXF2B, EDDM3B, FAM217A, MCMDC2, TMEM89, ODF1, SMC1B, SPANXB1, STK31, MAEL, RNF113B, PCP2, CT45A2, CT47A3, ELSPBP1, MS4A13, GPX5, CSTL1, CCDC83, TEX101, SPATA31D1, SPATA17, TPD52L3, C9orf153, MAGEB17, MAGEB1, CT45A7, COX8C, SAXO5, POTEB2, CNBD2, XAGE5, CT47A9, MBD3L5, C2orf78, TRIM43B, DEFB123, KRT28, C18orf63, PRR20B, PIWIL1, PCDHA5, WDR87, ROPN1B, POTEC, SPATS1, STPG4, DEFB106A, SPATA4, GUCA1A, VCY, DEFB129, CT47A11, VCX, DMRTB1, SPANXA1, VCX2, CDRT15, VCX3A, C19orf84, SAGE1, SOX30, EPPIN, RBMY1A1, HORMAD1, PHF7, AUNIP, MAGEB2, SPATA32, TRIML1, SPATA31D3, LYZL6, FATE1, CT45A9, SYNGR4, PDILT, CNBD1, DEFB105A, PRND, TEX36, SSX5, AHRR, ZPBP2, CT47A12, LRIT1, ZNF560, C10orf120, TSACC, CXorf66, FBXO47, CCDC42, GJA8, ZAR1, SPINT4, DAZL, CXorf49, CT47A5, FANCD2OS, SPANXD, GARIN2, DEFB126, PRSS55, LALBA, SLC36A3, PRSS58, SKA3, ERICH6B, SPATA31C1, FAM25G, TSPY3, CIMIP4, C1orf94, TUBA3C, TEX35, FBXO39, PCDHA1, HTN3, CST8, TSPY1, CIMAP1A, RBMY1J, CT45A3, C3orf22, SPATA31A5, PRDM13, CBY2, TDRD12, RBMY1B, AMELY, SMIM21, SPANXN3, IZUMO2, CIB4, SPRR4, OR2H1, KRT26, LYPD4, RBMY1F, ENTHD1, TRIM42, PDCL2, CRYGC, IQCF1, PATE3, PCDHA13, PCDHA4, SLC9B1, SYCE1L, MAGEB5, COX7B2, TEX13B, NLRP10, MBD3L2, CT45A1, PRAMEF1, SUN3, SPAM1, SOFU1, FABP12, GIP, SPATA31A1, FAM25C, DMRTC2, CALR3, EQTN, PRAMEF15, SPMAP2, EPPIN-WFDC6, PRAMEF9, AKAP4, DAZ4, CELA3B, CT47A4, CT47A10, LCA5L, PRAMEF5, GPX6, CT47A6, SERPINA2, RAD51AP2, PFN4, PAGE3, DAZ3, DEFB107A, TEX47, DEFB130A, LIN28B, POU4F2, HSF5, SUN5, ROPN1, CRISP1, MAF, ACRV1, BPIFB3, LYZL1, C9orf43, ADAD1, MEIOB, DAZ1, CAGE1, POTEB, ABHD1, MAGEA11, SPMIP2, SPATA31E1, VCX3B, PCDHAC1, OAZ3, PRSS37, SPACA1, SMIM23, SHCBP1L, ESX1, REDIC1, PAGE1, TMEM270, KRT33A, SPACA7, SYCE3, CST9L, TBC1D21, CSHL1, FGF4, TMEM239, RBPJL, MMP20, TXNDC2, CATSPER4, TEX13A, LUZP4, PAGE2B, CNGA2, CT83, RNF151, PAGE5, IL13, FSCN3, HSFY2, WFDC9, CCER1, KRT25, DYNLT2, ODF4, DCDC2C, CATSPERZ, TMCO5A, MARCHF10, TSPY10, TMPRSS12, LRRC74A, LDHC, SSX2, DMRT1, DPEP3, TGIF2LX, NAA11, DEFB104A, PKMYT1, TRPC5OS, SPATA19, SPMIP10, OR4N2, SPMIP9, SLC6A5, LCE2D, MS4A5, VCY1B, SYCN, TCHHL1, PRM1, SPATA21, SPANXN2, MGAT4D, UBQLN3, BSX, CCDC166, ADAM29, OOSP2, SPATA46, PRH1, SPATA31A7, OTP, GGN, TNP1, POTED, TMEM95, PP2D1, CYP11B2, SCGB1D1, SPA17, HIGD1C, TBATA, KASH5, GARIN5B, TPPP2, XKR3, OR8S1, SPATA31F1, DEFB105B, TRIML2, IZUMO1, TXNDC8, GOLGA6L2, CFAP97D1, KRT35, BPY2C, BOLL, MAGEC1, SPATA31C2, GSC2, PRDM9, ADAM2, SIRPD, C1orf185, PANX3, UBE2U, RBMY1D, CMTM1, GARIN3, SPANXN5, DUX4, LGALS13, CCDC62, TMEM247, SPMIP3, FNDC11, PKD2L2, R3HDML, TTC21A, BSPH1, PURG, MAGEB16, RNF17, SKOR2, CDRT15L2, ZPBP, TEX38, KCTD19, DKKL1, RBMY1E, MAGEA4, POTEG, DEFB107B, KCNU1, CT47A8, OTOG, MAGEB18, ACR, SPEM2, SEPTIN12, SPATA16, SPATA31A6, INHA, PRR20A, FNDC8, PRR23D2, CYP11B1, LYZL4, LELP1, PRAMEF6, DEFB110, ADAMTS20, NOBOX, TMEM31, FAM194C, STKLD1, NT5C1B, POTEB3, TEX28, IQCF2, CT45A10, SMCP, EFCAB5, DNAJB8, WFDC11, DEFB121, DAZ2, CENPS-CORT, FREY1, IL31, OTOP2, TPTE, INSL3, PAGE2, MAGEA9B, ANHX, PRAMEF20, TEKT5, DEFB106B, CABS1, GAPDHS, TMEM225, SPATA31G1, C1orf167, GARIN5A, AXDND1, MROH2B, BARHL2, FAM209A, TEX11, GPR139, TRIM71, EVX2, ZAN, TGIF2LY, GSG1, SPAG11B, TMCO2, CT47A7, SPAG11A, FOXR1, SAXO1, FMR1NB, PRAMEF11, PASD1, C11orf71, CCDC179, TRIM49, GLT6D1, C4orf17, C9orf57, PTF1A, MAGEA6, CIB3, SPINT3, DCST1, FAM221B, SPATA33, TEX46, TEX19, DEFB128, SPATA31D4, SPINK2, TEX55, PRAMEF14, SPANXC, SSMEM1, FAM187B, C16orf78, MORC1, MAGEA8, TMEM210, TTLL2, REC114, KCNV2, GAB4, HMGB4, RAD21L1, KIF24, ADAM7, ZNF729, WFDC10A, C4orf51, GTF2A1L, FAM9A, CXorf51B, MAGEA2, CATSPERT, C22orf42, C5orf58, PRSS38, PRR20E, RNASE11, MBD3L4, RFPL4B, CT47A2, RGSL1, CCDC63, MARCHF11, MAGEB3, HORMAD2, DEFB119, PCDHA7, INSL6, SPMAP1, SPANXA2, SLC25A31, NEUROG2, H1-8, C1orf146, POTEA, CABYR, SPATA3, SPEM1, PCDHA9, PRR20D, CT47B1, PRR30, MAGEC2, SPATA31A3, TTC29, CLPSL2, CTCFL, SPMIP7, ACTL8, TTK, RNF212B, TENT5D, DEFB127, NBPF6, TSPY8, ADAM18, TNP2, CXorf49B, TOPAZ1, CERS3, HSFY1, TRIM43, BANF2, LYZL2, SSX3, RBM46, BRDT, SPO11, BPIFC, TCP11, CCDC70, PBK, ASZ1, CFHR5, CXorf51A, GLIPR1L1, MEIOC, MAGEB6, MAGEA3, DEFB112, CLRN2, YBX2, RHOXF2, PRM2, H2BW1, IGF2BP1, GARIN1B, XAGE1B, MAGEA12, C5orf47, C5orf52, IQCF3, DEFB125, FAM170A, ANKRD7, C20orf141, LRRD1, TPRX1, KLHL10, RFX6, FAM9B, TMPRSS11F, SPACA3, C20orf144, CCDC172, PLCZ1, CRISP2, PCDHA2, CCL27, PRAMEF4, SPANXN4, SYCP1, CT45A5, ZNF479, CPXCR1, ZC3H11D, ACSBG2, SULT6B1, GARIN6, CIMIP7, TEKTL1, CT45A6, HTN1, PRR23D1, DDX4
Column: oncotarget-08-92966-s002.xls-Human_Body_Map-Gene_Name; oncotarget-08-92966-s002.xls-Human_Body_Map_FPKM-Gene_Name
Caption: non-redundant genes based on the three sources used in our analysis (Figure 1B and **Supplementary Table 1**)

Genes (647): C16orf78, TSPY8, RBMY1E, CGB1, ACTL8, TMEM239, PSMA8, TMEM202, OR51Q1, C7orf33, RGSL1, TMEM210, RNF151, OR4D1, CALR3, KRTAP10-7, VCX2, TMCO5A, H4C6, MAGEB3, RSPH10B2, TGIF2LY, GAPDHS, PGBDF, OR5B2, OR4N4, FAM47B, C1orf185, ACTL9, MORC1, C19orf84, NACA2, GSC2, C9orf57, GARIN3, SPATA31E1, SPATA31F3, H1-6, KRTAP12-4, PRKACG, ACTRT1, ARGFX, OR4M1, CTAGE6, TRIM43B, ZNF729, OR8G1, CT45A1, ZAR1L, VN1R5, OR1D2, PASD1, BTG4, PRAMEF11, KRT28, WFDC11, CBLL2, OR5B12, TSPY4, TCP11, PPP3R2, KCNU1, PRM2, TBC1D28, FANCD2OS, DMRT1, EPPIN-WFDC6, ASB17, PAGE2, CXorf51B, SMCP, C5orf47, TOPAZ1, FAM9A, FTMT, GAGE12J, MGAT4D, SPANXA1, KIF4B, TRIM42, OR1J2, SPMAP1, OR1L3, FTHL17, COX7B2, OR2J2, MAGEB2, SUN3, GPR32, PRAMEF14, FSCB, IRGC, OR5C1, GAGE2A, CCDC70, CTAGE1, H2AB3, TPD52L3, SPANXN1, ARL14EPL, CFAP107, GPX6, LALBA, MAGEA4, IQCF2, DCAF8L1, ADIG, HES3, TSACC, OR52H1, TEX38, TRIM60, PRAMEF20, RSPH6A, MBD3L1, DKKL1, ACTRT2, C16orf90, DCAF8L2, CNGA2, OR11A1, TEX55, GARIN4, TSPAN16, TENT5D, DEFB126, TRIM49C, PRR30, CATSPERD, SSMEM1, WDR64, SMIM21, NOBOX, LOC102723553, RHOXF2, RIMBP3, DRC11L, CCDC63, IL21, HNRNPCL4, IQCF1, RIMBP3C, ZNF735, DAZ1, TBC1D3D, POTEA, CXorf66, CST8, OR14J1, DMRTB1, NT5C1B-RDH14, OR5V1, XAGE5, SPATA3, SPACA1, OR6B1, PRAME, PAPOLB, DEFB119, RBM46, CTAG1B, PRDM9, TRPC5OS, BRDT, C10orf62, TRIM51, KRT26, ZNF683, MEIOSIN, GRXCR1, AKAP4, RNASE11, LDHC, TRIM49, ANHX, PFN3, GOT1L1, LYZL4, ACTL7B, CPXCR1, VN1R4, KCNA10, CT45A5, CALHM4, RGPD4, PSG8, FBXO47, GJA10, PRR23B, TP53TG3C, TSPY10, ELSPBP1, ZNF560, OR3A1, PLA2G2E, SUN5, PAGE5, MAGEB5, CT45A3, CGB5, GARIN6, GARIN5B, TSPYL6, C20orf173, MAGEA9B, IL31, ZNF705B, WDR87, GSTA5, TEX19, OR2V2, OR2H1, OR5H14, HSF5, SPANXN4, PRAMEF19, KIF2B, H2BC1, RNASE8, XAGE1B, SPATA12, ESX1, OR2G6, SPO11, OR11H6, BPIFA3, C3orf22, TEX35, CT47B1, KRTAP20-2, UBE2U, OR4N2, OR6V1, NKX2-4, SIGLECL1, ZPBP, SPATA31D3, SLC35G4, GPR31, OR13G1, MROH2B, H2AP, CCIN, OR1J4, LCE3C, BOD1L2, OR1N1, TSPY2, MRGPRG, ACTL7A, NLRP5, PDHA2, TFDP3, OR4D6, SPDYE17, OR5H6, KRTAP13-1, ADAM2, SPANXN5, OR7D4, DDI1, OR1C1, ZNF679, PRND, KRT82, ASZ1, SPATA31A7, PGK2, OR52L1, DNAJB8, SPATA31C2, PAGE1, H2BC3, POTEC, OR56A1, SPATA31C1, SAXO1, TPTE, CCDC179, IQCF6, PSG3, GAGE13, PRAMEF9, DPPA3, SPANXN2, PRSS54, OR2F2, DMRTC2, CCDC42, GTSF1, LYZL2, TMEM270, CABP2, FNDC8, TUBA3C, TBC1D21, ANKRD60, LRIT1, DUSP21, KRTAP21-1, KRTAP10-2, WFDC6, DEFB135, TSPY3, PAGE3, NUTM2F, TRIML1, IQCF5, CCDC185, CIMIP4, MAGEB18, TBC1D3F, ZNF705G, APOBEC4, NLRP4, SPANXN3, ODF1, PDCL2, OR5AC2, KRTAP19-8, CAPZA3, CXorf49B, CABS1, TXNDC8, TBATA, MBD3L3, GOLGA6L22, TSPY1, TAF1L, CBY2, FAM47C, MS4A13, TTC29, CDRT15L2, DEFB125, H2AC1, H3C12, CTCFL, SYCE3, TEX101, FAM187B, ZNF705D, CRISP1, SPDYE4, FAM24A, REDIC1, OR13D1, TRIM49B, GPX5, POM121L2, TPPP2, CCT8L2, FSCN3, LRTM3, C16orf82, OR7E24, H2BW1, OR52D1, SPATA16, PSKH2, BHLHE23, KRTAP26-1, PRM1, DDX53, DEFB123, RNF113B, GK2, CCDC169-SOHLH2, CRYGC, TNP2, TMEM95, OR2AK2, SPANXA2, RNASE12, TEX13B, H1-1, CLEC20A, NEUROG1, RPL10L, CNBD1, OR1K1, OR11G2, PRR23E, TDRD15, LACTBL1, FAM170A, GAGE12F, TEX36, SPEM2, TEX46, MAGEC1, RBMXL2, MAGEB6, GIP, FAM170B, C4orf51, POTEB3, OR2F1, OR2J3, SPAM1, ADAM29, IGLL1, BANF2, TAAR2, DPPA2, OR1E1, CPA5, SCGB1D1, HSFX2, PRSS38, OR8D1, SPATS1, TEX13A, NLRP8, UBL4B, TEX47, FOXR1, MAGEB1, OR4Q3, MAGEA3, ACSBG2, C2orf78, XKR3, OR6A2, SULT6B1, OCM2, CHCT1, CCDC83, FAM47A, IL13, TBC1D3I, SYCP1, LUZP4, OR13C3, CTAGE9, SPINK2, SPATA31D1, POTED, DEFB121, GABRR3, MS4A18, GJA8, KRTAP21-2, ZCCHC13, MAGEA1, TTLL8, CRISP2, CCDC27, TKTL2, DAZL, C20orf141, POU4F2, PLCZ1, CDC20B, RFPL4AL1, H2AB1, GOLGA6A, SPANXC, LRRC52, SSX5, CST9L, GOLGA6L6, CIMAP1A, OOSP2, MAGEA6, SCP2D1, MS4A5, MAGEC2, PRR23A, OR6F1, OR10A7, SPACA3, ADAD1, SMIM23, MAGEB16, ZNF479, LYPD4, TSBP1, TKTL1, C10orf53, LRRC74A, PRPS1L1, GAGE12B, VCX3A, TP53TG3, ODF4, SAGE1, H1-8, SPMAP2, DUX4, DDX4, RAD21L1, ANKRD7, GOLGA6L1, ATXN3L, RIMBP3B, HMGB4, H1-7, OR5A1, IL17F, MS4A6E, OR52E4, TMCO2, TXNDC2, GAGE12H, SLC25A31, CCDC172, NMS, SPZ1, OR14A16, SPATA31D4, C1orf167, SPATA31A1, PSMB11, FUT5, SPMIP9, OR9Q2, TEX28, CYLC2, SSX1, OR6C2, KRTAP10-1, CYLC1, CAGE1, CD200R1L, PRAMEF12, SPATA31A3, CCER1, C18orf63, C9orf153, RNF17, GOLGA6B, UBQLN3, SHCBP1L, LYZL1, DAZ2, ZIM3, MAGEB4, OR5B21, USP29, DPPA5, SPATA22, ADAM18, PRSS41, PATE3, TBC1D3G, CIMIP7, CATSPER4, SOX30, CT83, DCAF4L2, GOLGA6C, OR10J1, NKX1-1, MAGEA11, C5orf52, GARIN1B, PRM3, TMEM225, BMP15, SPPL2C, TNP1, LYZL6, HDGFL1, ADAMTS20, SPATA19, SPANXB1, C10orf120, PIWIL3, OR8G5, KRTAP10-6, MPC1L, HNRNPCL1, FATE1, ZPBP2, SPATA31F1, SPANXD, ROPN1, CETN1, FOXR2, TEKTL1, USP26, OR8B12, OR10A4, RHOXF2B, OR4K1, SPATA31A6, VCX, SSX2, CTAG2, RBMY1A1, LRRC72, OR2A4, CGB8, OR51A7, SERINC4, POTEF, GLT6D1, OR51S1, PRDM14, OR56A3, FMR1NB, LELP1, ZAN, PRAMEF2, PRSS58, POM121L12, SLCO6A1, VRTN, GAGE1, NUTM1, SPACA7, OPN5, SAMD7, CCDC182, IQCF3, PRAMEF1, GOLGA6L2, KRTAP8-1, EBLN1, GTSF1L, TSSK1B, KRTAP10-12, CCDC54, RNF148, OR2W1, PRDM13, OR2D2, RFPL4B, SSX2B, OR8A1, ZNRF4, TGIF2LX, SSX3, OR10H5, CCDC166, VPREB1, RBMXL3, IL3, IZUMO3, OR11H4, SPEM1, HMHB1, ADAM30, HORMAD2, OR4E1, C4orf17
Column: oncotarget-08-92966-s002.xls-GTEx-Gene_ID; oncotarget-08-92966-s002.xls-GTEx_FPKM-Gene_ID
Caption: non-redundant genes based on the three sources used in our analysis (Figure 1B and **Supplementary Table 1**)

Genes (651): DAZL, MAGEB16, RHOXF2B, C7orf33, TRIM42, PGBDF, GPR32, IZUMO3, TNP1, OR8G1, PRAMEF20, KRTAP21-2, OR8B3, BOD1L2, SMIM21, XKR3, C3orf22, GSTA5, CT83, SOX30, LRIT1, CT45A3, ZNF683, VN1R4, OR6F1, XAGE1B, GOLGA6L6, OR51A7, NLRP8, EPPIN-WFDC6, CGB8, CATSPERD, TCP11, TTC29, OR5A1, LUZP4, RGPD4, OR1C1, KRTAP10-1, TGIF2LY, BUB1B-PAK6, OR52L1, TSPY4, NT5C1B-RDH14, TEX38, SCGB1D1, SULT6B1, TEX46, RNF151, OR52E4, FSCB, KIF2B, CCDC83, NMS, ZNRF4, RSPH6A, PDHA2, TEX19, MAGEA4, C4orf51, ASZ1, SPACA7, MAGEB3, NKX1-1, TBC1D3F, CIMIP7, LDHC, PRR23E, C16orf78, OR5AC2, BANF2, SUN5, GOLGA6B, SPATA31F1, ZNF705D, CXorf49B, IL21, PRSS58, BTG4, OR1L3, C1orf185, HNRNPCL4, TKTL2, GOLGA6L22, SPANXC, PAGE2, DEFB135, ARL14EPL, H2AB1, H2BW1, GPR31, MBD3L1, ZCCHC13, OR1K1, SSX2B, PIWIL3, FOXR1, PASD1, FATE1, PRSS38, DRC11L, C10orf120, KRTAP19-8, KRTAP26-1, SPATA31D3, H3C12, OPN5, MPC1L, CCDC169-SOHLH2, CCDC70, C10orf53, TUBA3C, SPEM2, LYZL4, PRSS54, RPL10L, GJA10, TSPY3, OR2J3, ACSBG2, MAGEA3, OR2W1, C5orf47, SYCP1, CDC20B, H1-1, PRAMEF2, CFAP107, CIMIP4, RNF17, TPPP2, SPANXN1, HMGB4, H1-6, OR2AK2, FTHL17, DEFB119, KCNA10, PRSS41, HSFX2, PRPS1L1, PRM2, RSPH10B2, SPANXA2, DEFB125, VN1R5, RNASE12, OR2V2, OR11A1, CCT8L2, LYPD4, ZPBP2, MAGEB2, RNF113B, OR4K1, CT45A1, SPANXN3, TRIM49, AKAP4, CCDC63, CXorf51B, CST9L, PRND, PSG3, PRAMEF14, CRISP2, DPPA5, HNRNPCL1, ODF1, PAGE1, OR1J2, C9orf57, PLA2G2E, CDRT15L2, DAZ1, OR8A1, SERINC4, IQCF2, TPD52L3, TEX36, GRXCR1, H2BC1, SPATA31D1, CRISP1, DMRTB1, DCAF8L2, KCNU1, POU4F2, PRM1, IGLL1, OR56A3, SPATA31F3, ADAD1, OR6C2, SPATA31A3, PGK2, DMRT1, UBE2U, TENT5D, GAGE1, KRTAP20-2, WDR87, ADAM2, FMR1NB, KRTAP10-6, H2AC1, TRPC5OS, KRTAP13-1, TSPY1, PDCL2, RFPL4AL1, MAGEC1, RGSL1, KRTAP8-1, OR2F2, WFDC6, IQCF5, SPEM1, GARIN4, CBY2, H4C6, TRIM60, WFDC11, CTAGE9, TEX47, BPIFA3, CGB5, TMEM210, CTAGE1, PSMB11, MROH2B, OR2F1, RBMY1A1, GAPDHS, OR2D2, POTED, ZIM3, ZAR1L, HSF5, CALHM4, POTEA, TPTE, SPANXB1, SPINK2, KRT26, SPANXN5, TMEM270, MBD3L3, KRTAP12-4, GARIN1B, PRAMEF11, FAM170A, SSX3, OOSP2, ACTL7A, MAGEB18, MGAT4D, GIP, C16orf90, XAGE5, TMEM202, CATSPER4, C20orf173, CCER1, GTSF1L, TRIML1, OR6B1, CGB1, REDIC1, FNDC8, HES3, TMEM225, SSMEM1, HORMAD2, CST8, OR5B2, SPMIP9, C10orf62, LALBA, DCAF4L2, PSG8, OR6V1, OR7E24, SPATA31C2, CYLC1, RNF148, GOLGA6A, TKTL1, RNASE11, C2orf78, SPACA3, PAPOLB, COX7B2, KRTAP21-1, DAZ2, DCAF8L1, NUTM2F, CIMAP1A, RBMXL3, CBLL2, SAMD7, ZPBP, TMCO5A, TBC1D3D, MEIOSIN, FOXR2, ACTL8, OR52D1, ATXN3L, GK2, OR9Q2, TOPAZ1, FAM187B, FBXO47, OR10H5, SPANXN2, PRAMEF12, SHCBP1L, SMIM23, FAM170B, SPZ1, OR8G5, SPATA31A1, SSX1, FSCN3, ROPN1, GOLGA6L1, CABP2, OR4D1, MAGEB6, FUT5, OR10J1, OR14J1, TSPAN16, TBC1D21, RIMBP3, NLRP4, POM121L2, C4orf17, LYZL1, DEFB123, USP29, PRKACG, TBC1D28, GTSF1, EBLN1, MAGEA1, SPPL2C, OR11G2, TMEM239, RFPL4B, TBATA, ASB17, CLEC20A, CCIN, ADAM18, ZAN, CNBD1, IL13, PRDM14, SAGE1, PAGE3, PRR30, TRIM49C, RAD21L1, NEUROG1, SPAM1, SPMAP2, RBMY1E, OCM2, MAGEB4, SMCP, PRM3, CABS1, TP53TG3C, BMP15, CAPZA3, ZNF735, CPXCR1, PRAMEF9, RIMBP3C, OR10A4, MAGEA11, KIF4B, DDX4, ANHX, TEX35, SAXO1, DUSP21, SPANXD, DEFB121, GARIN3, OR7D4, ZNF560, CALR3, SPANXN4, SPATA12, VCX2, LRTM3, PATE3, TRIM49B, CRYGC, VPREB1, WDR64, NACA2, VRTN, GOT1L1, IQCF1, ZNF729, KRT82, OR4Q3, GAGE2E, SSX5, DPPA3, TSSK1B, SPATA31D4, GAGE12J, TEX13A, OR4E1, CCDC42, PSKH2, IQCF3, ZNF479, IRGC, CCDC166, OR4M1, PRDM9, OR4D6, SPATA31E1, POTEF, TSBP1, CTAG1B, C16orf82, SUN3, KRTAP10-2, TMEM247, FAM47B, NLRP5, OR2J2, OR56A1, PLCZ1, SPATA22, OR8B2, SPATA16, OR52H1, OR5V1, RBM46, RIMBP3B, PFN3, PRAMEF19, MS4A5, APOBEC4, CXorf66, CTAGE6, UBL4B, OR5H14, TAF1L, OR1E1, H2BC3, LYZL2, ANKRD7, OR10A7, SSX2, DMRTC2, MRGPRG, SPACA1, OR2G6, RBMXL2, ADAMTS20, TEX28, OR6A2, SPATS1, KRT28, TSPY8, FAM47C, CCDC54, OR13C3, FANCD2OS, GAGE12H, MAGEB5, C5orf52, LCE3C, CCDC182, C19orf84, CHCT1, PRAMEF1, POTEB3, C20orf141, SLC35G4, GSC2, CT45A5, TMCO2, ACTL9, H1-7, OR8D1, DDX53, OR11H6, ODF4, C18orf63, ACTRT1, SPO11, C1orf167, SYCE3, SLC25A31, UBQLN3, DEFB126, GARIN6, CYLC2, IQCF6, OR4N2, C9orf153, ACTL7B, OR2H1, POM121L12, VCX, GAGE2A, BRDT, SCP2D1, PSMA8, SPANXA1, TBC1D3I, CCDC27, FTMT, DPPA2, GABRR3, DKKL1, SPATA3, OR51Q1, H2AB3, CTAG2, TEKTL1, PPP3R2, TGIF2LX, TTLL8, GJA8, HMHB1, TSPY2, TSPY10, PRAME, TEX13B, OR1J4, GARIN5B, SPDYE17, MORC1, ANKRD60, MAGEA9B, TFDP3, CCDC179, DDI1, FAM24A, ACTRT2, GOLGA6C, TP53TG3, IL17F, TNP2, MAGEB1, USP26, POTEC, TRIM43B, TMEM95, ARGFX, MS4A18, ZNF705G, NUTM1, OR14A16, NOBOX, FAM47A, TAAR2, SPATA31A7, CD200R1L, OR11H4, OR1N1, ADAM29, TEX101, CCDC172, CAGE1, LRRC72, ADAM30, GAGE12F, PRR23A, TSACC, SPATA19, OR1D2, HLA-DQB3, TDRD15, GAGE13, GPX6, ELSPBP1, RHOXF2, TRIM51, SIGLECL1, GLT6D1, SPDYE4, SPATA31A6, OR5B12, OR51S1, KRTAP10-7, PRDM13, H1-8, CNGA2, TXNDC8, OR5B21, IL3, LYZL6, HDGFL1, CETN1, OR8B12, OR4N4, CT47B1, PRR23B, KRTAP10-12, CCDC185, CPA5, IL31, GPX5, RNASE8, OR5C1, TEX55, MS4A6E, NKX2-4, TBC1D3G, ESX1, OR13G1, MAGEC2, TXNDC2, LACTBL1, FAM9A, OR3A1, LELP1, TSPYL6, PAGE5, H2AP, OR5H6, SPATA31C1, SPMAP1, OR2A4, ZNF679, MAGEA6, ADIG, SLCO6A1, DUX4, ZNF705B, OR13D1, VCX3A, LRRC74A, LRRC52, DNAJB8, MS4A13, GOLGA6L2, BHLHE23, CTCFL
Column: oncotarget-08-92966-s002.xls-GTEx-Gene_Name; oncotarget-08-92966-s002.xls-GTEx_FPKM-Gene_Name
Caption: non-redundant genes based on the three sources used in our analysis (Figure 1B and **Supplementary Table 1**)

Genes (616): KRTAP20-1, REC114, TSBP1, OR4F3, HSFY1, CCDC185, VCX2, ERICH6B, CT45A9, CATSPERD, CT47A8, OR10J1, CCDC70, OR4M2, TXNDC8, PRND, GARIN5B, XAGE1B, AKAP4, SPATA19, PPP3R2, CIMIP2A, DRC11L, CT47A10, C10orf120, COX8C, SLCO6A1, FAM170A, VCX3A, GSG1, SCP2D1, ZAN, SPATA31A5, SEPTIN12, SLC26A8, SPPL2C, TRIM42, CALR3, RNF148, GARIN4, CIMIP4, POU5F2, ACTL7A, POM121L2, MAEL, TSPY8, TEX46, OR1D2, ZSWIM2, SUN5, SPATA32, CABP2, LDHAL6B, FOXE3, CT47A3, MAGEB5, ADAD1, IRGC, H1-7, AKNAD1, CTAGE1, TFDP3, TMCO2, OR4K1, FTHL17, GLT6D1, TPRX1, PRSS58, DAZL, PSMB11, PRPS1L1, LRRC52, MBD3L3, STPG4, ACRV1, SPATA3, CT47A11, SPMIP3, MAGEB2, FKBP6, TEX13B, OR51I2, TNP2, FATE1, CTAG1A, CT45A8, HSFY2, LRIT1, TRIM49B, ACTL8, TEKT5, BTG4, SPATA31A3, OR4D6, UBQLN3, PPEF2, TPPP2, OPN5, TMCO5A, KRTAP9-2, C2orf78, TSPAN16, H1-8, C10orf53, FAM47C, TBC1D28, C19orf84, CEP295NL, PRR20B, TNP1, CCDC54, MRGPRX4, CABS1, FREY1, TRIM49C, DCAF8L1, CT45A5, SSX4B, DCAF8L2, SPATA31A7, RBAK-RBAKDN, MAGEB1, SAGE1, MARCHF11, ODF4, CCDC183, VCY, CT47A12, SSMEM1, MAGEC1, SLC36A3, GAGE2A, PAPOLB, SSX2B, GAGE13, DMRTC2, PASD1, CCDC63, EBLN1, SAXO1, OR8D1, POTEB3, UBL4B, RBMXL3, CATSPERZ, CT47A4, MROH2B, BRDT, SMCP, CAGE1, OR2H1, TMEM239, PRSS37, OR56A1, GPHB5, SIX6, GAGE12J, TBC1D21, SPMIP7, DMRTB1, SLC25A31, TENT5D, TMPRSS12, FEZF1, CPXCR1, PRR30, TSPYL6, CSTL1, FAM217A, OR2K2, OR52L1, GOLGA6L6, PGBDF, SPATA31E1, COX7B2, GJA10, CT47B1, RAD51AP2, HORMAD1, XAGE5, OR52E2, TEX19, KCNU1, MEIOB, OR10A4, MAGEB18, OCM2, CT47A6, PHF7, VCY1B, MRGPRG, RGPD4, ZNF729, DCAF4L1, PRAMEF1, DDX4, CT47A2, OR5H15, NKX2-4, RNF113B, C16orf90, NMS, TRIM51, PIWIL3, DUSP21, PAGE2, OR1G1, EFCAB9, GALNTL5, DMRT1, POTED, HNRNPCL1, DNAJB8, FAM24A, CATSPERH, ANKRD7, H2AP, PAGE5, TSACC, CBY2, PRAMEF20, TMEM202, GK2, SPO11, KIF4B, POM121L12, OR4A16, PDZD9, TUBA3C, FGF4, GOLGA6L1, OTOG, SYCP3, TEX55, ALLC, TDRD15, MAGEA2B, PRR20E, POTEB, DAZ3, DCAF4L2, ESX1, HDGFL1, SHCBP1L, SPACA1, SUN3, NACA2, CCT8L2, FAM187B, GAGE12H, PRY2, OR4M1, MAGEB16, HORMAD2, TUBA3E, ZNF705B, RBMY1J, OR14J1, ZCCHC13, CDY1B, CT45A1, TAAR2, GAGE12F, STK31, SPMIP9, CCDC179, H2AB3, SPMIP2, PIWIL1, PRR23B, TGIF2LX, TSPY3, PRR20A, BARHL2, TPD52L3, ADAD2, GAB4, DDX53, CIMAP1A, CCIN, C3orf22, CT45A3, C4orf17, ZNF735, PAGE1, DNAH17, LYZL4, SMC1B, ZNRF4, ASZ1, BOD1L2, TEX13A, SPATA31A6, LACTBL1, HEATR9, ACTRT1, BPIFA3, TEX36, BANF2, TKTL2, OR14A16, DDI1, PAGE3, FAM47A, HES3, SPANXA1, ACTL9, PRR20C, OR9Q2, C8orf74, CST8, NUTM2F, MS4A13, TRIM49D2, FNDC7, TMEM225, SPANXB1, C1orf185, TSPY2, OR51S1, MAGEA6, H2BC1, SSX1, MAGEB6, CCDC83, OR56A5, VN1R4, CETN1, SLC25A52, ZC2HC1B, UBE2U, OR51A7, RHOXF2, MAGEA3, UTF1, YBX2, ADAM2, STARD6, ZNF479, PRSS55, BPY2, CCER1, REDIC1, CT47A5, BSX, KASH5, VCX, KIF2B, SLC25A2, GSTA5, ZPBP, SMIM21, ZSCAN5B, SSX4, IQCF1, FMR1NB, MAGEC2, CT47A9, INSL6, TXNDC2, CTAG1B, PABPC3, GOLGA6D, DYNLT2, PRSS38, TBC1D3F, ZDHHC19, PDCL2, XKR3, CCDC166, POTEB2, CXorf66, TMEM95, DKKL1, TRIM49, MS4A6E, GABRR3, CNBD1, GAGE1, HSF5, OR13C3, RAD21L1, BOLL, CIMIP7, SYCP1, TEX47, CXorf49B, CYLC2, OR52E4, SEL1L2, TKTL1, MGAT4D, TTLL2, GJA8, MAGEA2, SPAM1, OR13G1, ACTRT2, RNF151, CCDC62, CRISP2, SPEM1, PRR20D, LUZP4, KCNV2, RBMY1E, SIGLECL1, OR1K1, OR5B2, H2AC1, LRTM3, CMTM2, KRT33B, NKX1-1, SPATA22, OR4Q3, PGK2, C20orf144, CAPZA3, USP50, RNF133, CCDC172, OR5A1, IZUMO2, C16orf78, OPN1LW, RBMY1B, EFCAB3, CXorf49, OR6B2, TSSK2, IQCF2, GAGE12D, DRD3, GAGE12C, GARIN3, IZUMO3, FSCB, OR52E6, OR7E24, LYZL1, CNGA2, BEND2, C10orf62, LYZL2, GARIN1B, BHLHE23, FBXO47, SPATA31D4, NANOS2, OR56A3, TEX38, ASB17, C11orf71, MORC1, TBC1D3G, HNRNPCL2, RPL10L, ADAM20, ATXN3L, GTSF1L, KRTAP6-1, TSSK1B, CDY2B, SPATA31D1, DBX1, PRAMEF2, OR5AC2, LRRC72, BPY2B, CCDC182, CDY1, C18orf63, OR6F1, ANHX, TAS2R1, POU4F2, TCP11, TSPY10, RBMY1A1, SSX3, IQCF5, C20orf173, LYPD4, SPATA31D3, SPANXN5, MOS, SOX30, TEX28, SPANXN4, MAGEA1, TEX101, OR8B12, MAGEA12, SSX2, TSGA10IP, ZC3H11D, DYDC1, TEKTL1, TGIF2LY, PRM2, CTAGE9, GAGE12G, EXD1, NUTM1, NUP210L, TMEM270, SPATA16, SPANXN3, SKOR2, C9orf57, TOPAZ1, KRTAP12-4, PRM1, SMIM23, OR1C1, OR4N4, PRDM7, PRKACG, PRSS54, FAM170B, SPANXA2, NOBOX, GUCA1A, IQCF6, C5orf47, FNDC8, INSL3, RNF17, PRAMEF11, SCN10A, C1orf167, SPMAP1, NT5C1B-RDH14, FAM47B, PTH2, OR13D1, SPATA31A1, SOFU1, RBMXL2, CT83, SPACA5B, ZNF679, CCDC42, BPY2C, FSCN3, CT47A1, CATSPER4, PAGE2B, OR5M8, OR8G1, OR5M11, CBLL2, SPANXD, LYZL6, SPZ1, LDHC, ODF1, MEIOSIN, CD200R1L, TTLL8, ADAM30, FOXR2, CYLC1, TAF1L, ZPBP2, TBATA, TSPY1, ANKRD60, OR4E2, P3R3URF-PIK3R3, FBXO39, CSNK1A1L, WDR87, GARIN6, CT45A2, C20orf141, MBD3L2, FTMT, HMGB4, TPTE, VCX3B, GOLGA6C, ACTL7B, SPANXC, OR7D4, GSC2, RBM46, CCDC27, CHCT1, GOLGA6L2, ADAM29, C7orf33, CT45A10, MC3R, GOT1L1, KRTAP13-1, C4orf51, C1orf94, SPEM2, EQTN, ADAM18, IQCF3, CTAGE6, TSPY4, MS4A5, ACSBG2, GAGE12E, LELP1, OOSP2, OR4N2, SPATA31F1, PDHA2, TRIML1, OR8G5, MAGEA9B
Column: oncotarget-08-92966-s002.xls-Human_Protein_Atlas-Gene
Caption: non-redundant genes based on the three sources used in our analysis (Figure 1B and **Supplementary Table 1**)

Genes (622): OR9Q2, CST8, MAGEA9B, GOT1L1, PDHA2, OR51A7, PRAMEF11, SYCP1, TAAR2, TSACC, ADAM18, XKR3, MS4A13, IQCF2, CCIN, TXNDC2, MS4A6E, C19orf84, PRDM7, ADAM20, FAM47B, IRGC, TMEM225, CT47A5, MAGEA1, HORMAD2, BPY2, TMCO2, TEKT5, TFDP3, DBX1, NKX1-1, BANF2, IQCF5, SEPTIN12, SPATA31A5, HSF5, OR7E24, ADAD2, MS4A5, PABPC3, SOX30, OR4M2, HNRNPCL1, C20orf141, FTMT, OR56A3, TEX101, PIWIL1, GAGE13, SMIM23, CTAGE6, KCNU1, CAGE1, C1orf167, GAGE2A, ACSBG2, CDY1B, CBY2, OPN5, FAM24A, ADAD1, CD200R1L, MRGPRG, C20orf173, FAM187B, OR6F1, FBXO47, ZNF735, ZNF679, CT83, MAGEA3, CCDC185, DCAF8L2, BRDT, OTOG, TEX47, TBC1D3F, ADAM2, DKKL1, MAGEB18, PAGE5, FAM217A, TEKTL1, TPPP2, ZC3H11D, STK31, C10orf53, PASD1, ACTL8, COX8C, SIX6, OR56A5, OR52L1, LYZL4, NEBL, MEIOSIN, SPATA31A3, TXNDC8, C8orf74, CCDC183, PRR30, CABS1, TUBA3C, GARIN5B, TSPY1, INSL3, MC3R, LYPD4, RGPD4, PGBDF, OR13D1, CEP295NL, FOXR2, SPMIP2, PRKACG, RAD21L1, SPATA16, ALLC, BARHL2, OR5AC2, OR6B2, ANHX, TBATA, MGAT4D, OR4F3, PAGE2B, OR13G1, LELP1, VCX2, SPMIP3, VCX, PRR23B, CTAGE9, ESX1, GOLGA6L2, ZNF729, C4orf17, GK2, H2AB3, GOLGA6L6, SPACA1, CCDC166, SMCP, GTSF1L, PAGE2, DMRT1, TMEM95, TUBA3E, CATSPERH, TPTE, CALR3, NOBOX, SPMIP9, PRY2, CETN1, TBC1D3G, SPATA22, GAGE12E, FBXO39, GABRR3, OR4Q3, MAGEA6, ACTL9, GSC2, FSCB, TMEM239, MAGEC1, GAGE12J, WDR87, POTEB2, C2orf78, MRGPRX4, SCP2D1, TSSK2, TAF1L, DUSP21, CT47A1, CCDC179, NUTM2F, TKTL2, OOSP2, RNF133, TPRX1, YBX2, MAGEB5, CT47A4, TOPAZ1, CCER1, TPD52L3, PRR20B, KRTAP12-4, CCDC172, PAPOLB, KRTAP6-1, SPANXN3, CXorf66, HNRNPCL2, SUN5, OR8G5, PRSS54, TBC1D28, RNF148, CT45A2, IQCF6, KRTAP13-1, OR8G1, GARIN6, OR4N2, MROH2B, BOLL, PRR20E, PRAMEF2, TSPY10, OR1C1, FSCN3, POM121L12, MAGEB1, SPO11, CCDC70, GAGE12C, FREY1, NUTM1, MOS, NANOS2, OR2H1, OR5B2, C7orf33, CCDC83, CCDC27, DCAF4L2, CT45A3, SSX1, SAGE1, CTAGE1, EFCAB3, C18orf63, NT5C1B-RDH14, FMR1NB, CT47A9, DDI1, PRR20A, SPATA31A7, CT47B1, IQCF3, ZNF705B, VN1R4, ZCCHC13, DYNLT2, BSX, SPAM1, OR1K1, AKAP4, TEX55, OR4M1, GARIN1B, TBC1D21, CTAG1B, CBLL2, CT47A8, C3orf22, OR56A1, RBMY1E, KIF4B, SPZ1, CXorf49, SPATA31A1, KASH5, MBD3L3, FOXE3, C10orf120, TRIM49B, CCDC62, MAGEB16, DNAJB8, FAM170B, PRR20D, TMPRSS12, OR52E2, CT45A10, MAGEB2, HMGB4, MEIOB, RNF113B, GUCA1A, OR5M11, SPANXD, KRT33B, CPXCR1, CT47A3, PRSS55, FEZF1, SYCP3, PRND, BEND2, CAPZA3, SPANXA2, HORMAD1, CDY1, ASB17, PRM1, ANKRD7, NKX2-4, SSX4, RNF17, CT47A2, TRIM49C, SPANXA1, GARIN4, DCAF4L1, EBLN1, SMC1B, TSGA10IP, SLC25A52, PRSS37, PIK3R3, CATSPERZ, TMCO5A, TEX28, C9orf57, TSBP1, OR7D4, POM121L2, CIMIP2A, FATE1, TNP2, CIMIP4, TTLL8, CT45A9, CYLC1, ZSWIM2, CT47A12, GAGE12G, TGIF2LY, GOLGA6L1, UBE2U, XAGE1B, ADAM30, ZSCAN5B, GAGE12H, C16orf90, TCP11, CIMIP7, TRIM51, DCAF8L1, ERICH6B, C5orf47, MAGEA2, OR51S1, FGF4, SEL1L2, PRM2, PSMB11, GAGE1, ADAM29, TEX13A, RBMXL2, OR51I2, DMRTC2, SOFU1, OR10J1, RBMY1A1, NUP210L, MAGEA2B, RBAK-RBAKDN, NMS, TSPAN16, DYDC1, KIF2B, CDY2B, SLC25A2, OR8B2, OR8D1, GAGE12D, XAGE5, SLC26A8, FNDC8, ACTRT2, ATXN3L, GOLGA6C, GLT6D1, LYZL6, TTLL2, H1-7, DDX53, OR5A1, FAM47C, LRIT1, PRR20C, TSPY3, ZAN, EFCAB9, CABP2, VCX3B, C20orf144, PDZD9, VCY1B, CSTL1, CCDC182, HSFY2, LYZL1, CATSPERD, IZUMO2, SPATA31D1, SPATS1, CIMAP1A, RBMY1B, PRPS1L1, REC114, OR4N4, FKBP6, MORC1, TENT5D, C1orf185, EXD1, OR5H15, RBM46, GAGE12F, PTH2, REDIC1, VCX3A, TEX19, RAD51AP2, SPATA31F1, TKTL1, GAB4, MAEL, RPL10L, OR4A16, SSX3, HEATR9, H2BC1, LRTM3, IZUMO3, SUN3, DAZ3, EQTN, TEX46, CATSPER4, LRRC72, TEX38, SPMAP1, BPY2B, TSPY8, OPN1LW, HES3, DAZL, TRIM42, SPATA19, TNP1, GALNTL5, DRD3, ZPBP2, C4orf51, SPATA31A6, OR14J1, SPANXC, LACTBL1, LUZP4, GARIN3, RNF151, TSPY2, KRTAP9-2, CT45A8, SSMEM1, SPACA5B, CMTM2, INSL6, POU4F2, SPEM2, KRTAP20-1, FAM170A, MAGEC2, BPY2C, CXorf49B, PPP3R2, OR8B3, SLC25A31, ZPBP, CT47A11, PRAMEF1, TGIF2LX, MBD3L2, CCDC42, NACA2, LYZL2, OR1G1, TEX13B, ACTRT1, SIGLECL1, ACTL7B, SPANXN4, SPEM1, TRIM49, TMEM202, PDCL2, OR8B12, LDHC, OR10A4, CT45A5, C10orf62, TMEM270, POU5F2, BTG4, CHCT1, ZC2HC1B, MARCHF11, CNGA2, PRSS58, GPHB5, TDRD15, OR52E4, OR52E6, TEX36, SAXO1, SPATA3, OR4E2, SSX4B, POTEB3, RBMXL3, BPIFA3, LDHAL6B, ZNF479, SLCO6A1, DNAH17, OCM2, TSPY4, TRIML1, COX7B2, CT45A1, AKNAD1, SKOR2, KCNV2, RBMY1J, DRC11L, SPANXB1, GSG1, CRISP2, TAS2R1, TMEM247, OR13C3, PGK2, CCT8L2, CT47A10, C11orf71, TBC1D26, CT47A6, UTF1, OR2K2, PAGE3, UBL4B, DDX4, OR14A16, PHF7, FNDC7, ASZ1, POTED, SPANXN5, H2AC1, FTHL17, LRRC52, STARD6, ANKRD60, CNBD1, SPATA32, ZDHHC19, TRIM49D2, GOLGA6D, OR4K1, SCN10A, SMIM21, CTAG1A, BOD1L2, H2AP, DMRTB1, FAM47A, C1orf94, CYLC2, ACRV1, HSFY1, ODF4, SPATA31D4, CSNK1A1L, PRSS38, VCY, HDGFL1, IQCF1, ACTL7A, GJA8, STPG4, PPEF2, SPMIP7, MAGEA12, SSX2, CCDC54, TSPYL6, SLC36A3, SSX2B, ZNRF4, MAGEB6, SPATA31E1, PIWIL3, H1-8, UBQLN3, RHOXF2, OR1D2, SPPL2C, TSSK1B, CCDC63, PAGE1, SPATA31D3, GSTA5, BHLHE23, SHCBP1L, USP50, GJA10, POTEB, OR4D6, OR5M8, ODF1, PRAMEF20, C16orf78
Column: oncotarget-08-92966-s002.xls-Human_Protein_Atlas-Gene_name; oncotarget-08-92966-s002.xls-Human_Protein_Atlas_FPKM-Gene_name
Caption: non-redundant genes based on the three sources used in our analysis (Figure 1B and **Supplementary Table 1**)

Paper: PMC5696236 (part 3 of 4)
